Paper: PMC11217906
Source: Rummagene, which extracts columns of genes from supplementary tables. Genes are given as human symbols even where the study used another organism, and not in the table's order.

Column: skae115_suppl_supplementary_tables_1.docx-0-Protein_abbreviation
Genes (77): ACO1 AHNAK AKR1B1 AKR7A2 ANP32E BASP1 C4A CALD1 CAP1 CAPZB CD81 CDC37 CDK2 CFB CKAP5 CNPY4 COL2A1 COPE CRKL DLD EEF1B2 EIF2S1 EIF4A1 ELOC FDXR GAPDH GDI1 GSTA4 HMGB1 HNRNPF HNRNPL ILF3 ITGAV KHDRBS1 KRT1 KRT10 KRT75 LAMC1 MCM7 NUTF2 OXSR1 PALLD PDCD5 PGD PPP2CB PRDX4 PSMA5 PSMB7 PSMD4 PSME3 PTK7 PUF60 RAB7A RAC1 RCC2 RPIA RPL10 RPLP1 RPS15 RPS19 RPS24 SAR1A SEC61A1 SEC61B SERPING1 SNRPC SPTAN1 SRI TCP1 TGFBI TPT1 TRIM28 UBE2M UGP2 VAPB VCL ZDBF2

Column: skae115_suppl_supplementary_tables_2.docx-0-Protein_abbreviation
Genes (80): AARS1 AASS ADIPOQ AKR7A2 ALB ASNS ASRGL1 ATL3 C5 C8B CAPZA1 CBX3 CCS CCT2 COPG1 CYBRD1 DES DHX15 DNAJA2 DYNLL2 EEF2 EIF4A2 EML4 F2 FDPS GANAB H1-4 HGS HINT2 HMGB2 ILF3 ITPRID2 KCTD12 LDHB LMNB1 LSM8 MDK MTPN MYH11 NIT2 NUDT21 PALLD PARK7 PCBP2 PCNP PFN2 PGM5 PKM PLEC PLOD1 PLOD3 PPIB PPM1G PPP1CA PRDX5 PSMA7 RBM8A RNH1 RPIA RPL14 RPL27A RPL36 RPL4 RPL8 RTN4 SERPINF1 SFI1 SKIC2 SNRPD1 SNU13 SNX2 SRSF3 STAT1 THY1 TMED7 TRIM28 TUBA1A UPF1 YWHAZ ZDBF2

Column: skae115_suppl_supplementary_tables_3.docx-0-Protein_abbreviation
Genes (101): ADI1 AIMP1 ANXA5 AP2B1 ARF5 ARL8B ASPH BDH2 BLVRA CACYBP CALD1 CAVIN2 CCS CCT7 CKAP5 COL1A1 COL2A1 DAZAP1 DDX3X DPYSL2 DYNLL2 EEF1A1 EEF2 EIF3C EIF3J EIF4B EIF4G1 ERAP1 FH FKBP5 GAPDH GMPR HNRNPF HNRNPH3 HRG HSPA1A HSPA2 HSPA9 ILF3 IPO5 ITIH3 KARS1 KPNB1 KRT10 KRT2 KTN1 LASP1 LSM2 LTA4H LUM MAN2B1 MANF MCM7 MDH1 MDH2 MGST1 NAPA NAXD NID2 NUCLEOLIN OGT OLFML3 PBXIP1 PDCD5 PDLIM5 PGAM1 PON1 PPM1F PPP2R2A PRDX5 PRP4K PRUNE1 PSMA1 PSMA2 PSMA4 PSMB2 PUF60 RHOA RPIA RPL37A RPS23 SEC61B SERPINA6 SERPING1 SND1 SNRPB2 SNRPD2 SYNPO TARS1 TGFBI TMED10 TMED7 TMED9 TNS1 TPM3 TXNL1 UBE2NL YBX1 YWHAG ZDBF2 ZYX
